Paper: PMC10628581
Gene lists read by software from the paper's tables and supplementary files (Rummagene). Names were converted to human gene symbols, whatever the organism studied; row order is not kept.

Column: oyad193_suppl_supplementary_tables.xlsx-Table_S2-Table_S2_29_Immune_signatures_gene_sets
Caption: 2 SCLC subtypes and survival status. The clinical characteristics of SCLC were supplemented in **Supplementary Table S1**  Click here for additional data file
Genes (5): CD274, LGALS9, NECTIN3, PDCD1LG2, VSIR

Column: oyad193_suppl_supplementary_tables.xlsx-Table_S2-Unnamed_1
Caption: 2 SCLC subtypes and survival status. The clinical characteristics of SCLC were supplemented in **Supplementary Table S1**  Click here for additional data file
Genes (11): CD40, CD58, CD70, ICOSLG, SLAMF1, TNFSF14, TNFSF15, TNFSF18, TNFSF4, TNFSF8, TNFSF9

Column: oyad193_suppl_supplementary_tables.xlsx-Table_S2-Unnamed_3
Caption: 2 SCLC subtypes and survival status. The clinical characteristics of SCLC were supplemented in **Supplementary Table S1**  Click here for additional data file
Genes (47): ADORA2A, BTLA, BTNL2, CD160, CD200, CD200R1, CD244, CD27, CD274, CD276, CD28, CD40, CD40LG, CD44, CD48, CD70, CD80, CD86, CTLA4, HAVCR2, HHLA2, ICOS, ICOSLG, IDO1, IDO2, KIR3DL1, LAG3, LAIR1, LGALS9, NRP1, PDCD1, PDCD1LG2, TIGIT, TMIGD2, TNFRSF14, TNFRSF18, TNFRSF25, TNFRSF4, TNFRSF8, TNFRSF9, TNFSF14, TNFSF15, TNFSF18, TNFSF4, TNFSF9, VSIR, VTCN1

Column: oyad193_suppl_supplementary_tables.xlsx-Table_S2-Unnamed_4
Caption: 2 SCLC subtypes and survival status. The clinical characteristics of SCLC were supplemented in **Supplementary Table S1**  Click here for additional data file
Genes (10): BACH2, BANK1, BLK, BTLA, CD79A, CD79B, FCRL1, FCRL3, HVCN1, RALGPS2

Column: oyad193_suppl_supplementary_tables.xlsx-Table_S2-Unnamed_5
Caption: 2 SCLC subtypes and survival status. The clinical characteristics of SCLC were supplemented in **Supplementary Table S1**  Click here for additional data file
Genes (259): BMP1, BMP10, BMP15, BMP2, BMP2K, BMP3, BMP4, BMP5, BMP6, BMP7, BMP8A, BMP8B, BMPER, BMPR1A, BMPR1B, BMPR2, CCL1, CCL11, CCL13, CCL14, CCL15, CCL16, CCL17, CCL18, CCL19, CCL2, CCL20, CCL21, CCL22, CCL23, CCL24, CCL25, CCL26, CCL27, CCL28, CCL3, CCL3L1, CCL3L3, CCL4, CCL4L1, CCL5, CCL7, CCL8, CCR1, CCR10, CCR2, CCR3, CCR4, CCR5, CCR6, CCR7, CCR8, CCR9, CCRL2, CSF1, CSF1R, CSF2, CSF2RA, CSF2RB, CSF3, CSF3R, CX3CL1, CX3CR1, CXCL1, CXCL10, CXCL11, CXCL12, CXCL13, CXCL14, CXCL16, CXCL17, CXCL2, CXCL3, CXCL5, CXCL6, CXCL8, CXCL9, CXCR1, CXCR2, CXCR3, CXCR4, CXCR5, CXCR6, EPO, EPOR, HACL2, IFNA1, IFNA10, IFNA13, IFNA14, IFNA16, IFNA17, IFNA2, IFNA21, IFNA4, IFNA5, IFNA6, IFNA7, IFNA8, IFNAR1, IFNAR2, IFNB1, IFNE, IFNG, IFNGR1, IFNGR2, IFNK, IFNL1, IFNL2, IFNL3, IFNLR1, IFNW1, IL10, IL10RA, IL10RB, IL11, IL11RA, IL12A, IL12B, IL12RB1, IL12RB2, IL13, IL13RA1, IL13RA2, IL15, IL15RA, IL16, IL17A, IL17B, IL17C, IL17D, IL17F, IL17RA, IL17RB, IL17RC, IL17RD, IL17RE, IL17REL, IL18, IL18BP, IL18R1, IL18RAP, IL19, IL1A, IL1B, IL1R1, IL1R2, IL1RAP, IL1RAPL1, IL1RAPL2, IL1RN, IL2, IL20, IL20RA, IL20RB, IL21, IL21R, IL22, IL22RA1, IL22RA2, IL23A, IL23R, IL24, IL25, IL26, IL27, IL27RA, IL2RA, IL2RB, IL2RG, IL3, IL31, IL31RA, IL32, IL33, IL33R, IL34, IL36A, IL36B, IL36G, IL36R, IL36RN, IL37, IL38, IL3RA, IL4, IL4I1, IL4R, IL5, IL5RA, IL6, IL6R, IL6ST, IL7, IL7R, IL9, IL9R, ILDR1, ILDR2, ILF2, ILF3, ILK, ILKAP, NOCT, TGFA, TGFB1, TGFB1I1, TGFB2, TGFB3, TGFBI, TGFBR1, TGFBR2, TGFBR3, TGFBRAP1, TIPE1, TIPE2, TIPE3, TNF, TNFAIP1, TNFAIP2, TNFAIP3, TNFAIP6, TNFAIP8, TNFRSF10A, TNFRSF10B, TNFRSF10C, TNFRSF10D, TNFRSF11A, TNFRSF11B, TNFRSF12A, TNFRSF13B, TNFRSF13C, TNFRSF14, TNFRSF17, TNFRSF18, TNFRSF19, TNFRSF1A, TNFRSF1B, TNFRSF21, TNFRSF25, TNFRSF4, TNFRSF6B, TNFRSF8, TNFRSF9, TNFSF10, TNFSF11, TNFSF12, TNFSF12-TNFSF13, TNFSF13, TNFSF13B, TNFSF14, TNFSF15, TNFSF18, TNFSF4, TNFSF8, TNFSF9, TPO, XCL1, XCL2

Column: oyad193_suppl_supplementary_tables.xlsx-Table_S2-Unnamed_9
Caption: 2 SCLC subtypes and survival status. The clinical characteristics of SCLC were supplemented in **Supplementary Table S1**  Click here for additional data file
Genes (20): HFE, HLA-A, HLA-B, HLA-C, HLA-DMA, HLA-DMB, HLA-DOA, HLA-DOB, HLA-DPA1, HLA-DPB1, HLA-DQA1, HLA-DQA2, HLA-DQB1, HLA-DQB2, HLA-DRA, HLA-DRB1, HLA-DRB5, HLA-E, HLA-F, HLA-G

Column: oyad193_suppl_supplementary_tables.xlsx-Table_S2-Unnamed_11
Caption: 2 SCLC subtypes and survival status. The clinical characteristics of SCLC were supplemented in **Supplementary Table S1**  Click here for additional data file
Genes (9): CD68, CLEC5A, CYBB, FUCA1, GPNMB, HS3ST2, LGMN, MMP9, TM4SF19

Column: oyad193_suppl_supplementary_tables.xlsx-Table_S2-Unnamed_12
Caption: 2 SCLC subtypes and survival status. The clinical characteristics of SCLC were supplemented in **Supplementary Table S1**  Click here for additional data file
Genes (15): CCL5, CD19, CD8B, CXCL10, CXCL13, CXCL9, GNLY, GZMB, IFNG, IL12A, IL12B, IRF1, PRF1, STAT1, TBX21

Column: oyad193_suppl_supplementary_tables.xlsx-Table_S2-Unnamed_15
Caption: 2 SCLC subtypes and survival status. The clinical characteristics of SCLC were supplemented in **Supplementary Table S1**  Click here for additional data file
Genes (10): CLEC4C, CXCR3, GZMB, IL3RA, IRF7, IRF8, LILRA4, PHEX, PLD4, PTCRA

Column: oyad193_suppl_supplementary_tables.xlsx-Table_S2-Unnamed_17
Caption: 2 SCLC subtypes and survival status. The clinical characteristics of SCLC were supplemented in **Supplementary Table S1**  Click here for additional data file
Genes (9): EVI2B, HSD17B11, KDM6B, MEGF9, MNDA, NLRP12, PADI4, SELL, TRANK1

Column: oyad193_suppl_supplementary_tables.xlsx-Table_S2-Unnamed_18
Caption: 2 SCLC subtypes and survival status. The clinical characteristics of SCLC were supplemented in **Supplementary Table S1**  Click here for additional data file
Genes (40): AIM2, ANXA1, BLNK, BST2, CCND1, CD14, CD276, CD44, CXCL10, CXCL9, HMOX1, ICAM1, IFIT1, IFIT2, IFIT3, IFITM3, IL1RN, IL33, ISG15, ITGA2, LGMN, MMP7, MX1, MX2, NOX1, OAS1, OAS2, OAS3, PLA2G2A, PLA2G2D, PLAT, PLAUR, PPARG, PTGES, REL, RETNLB, SCARB1, TIRAP, TLR2, TNFRSF12A

Column: oyad193_suppl_supplementary_tables.xlsx-Table_S2-Unnamed_20
Caption: 2 SCLC subtypes and survival status. The clinical characteristics of SCLC were supplemented in **Supplementary Table S1**  Click here for additional data file
Genes (10): BTLA, CD160, CD244, CD274, CTLA4, HAVCR2, LAG3, LAIR1, TIGIT, VSIR

Column: oyad193_suppl_supplementary_tables.xlsx-Table_S2-Unnamed_21
Caption: 2 SCLC subtypes and survival status. The clinical characteristics of SCLC were supplemented in **Supplementary Table S1**  Click here for additional data file
Genes (13): CD2, CD226, CD27, CD28, CD40LG, ICOS, SLAMF1, TNFRSF18, TNFRSF25, TNFRSF4, TNFRSF8, TNFRSF9, TNFSF14

Column: oyad193_suppl_supplementary_tables.xlsx-Table_S2-Unnamed_22
Caption: 2 SCLC subtypes and survival status. The clinical characteristics of SCLC were supplemented in **Supplementary Table S1**  Click here for additional data file
Genes (10): DDX4, IFIT1, IFIT2, IFIT3, IRF7, ISG20, MX1, MX2, RSAD2, TNFSF10

Column: oyad193_suppl_supplementary_tables.xlsx-Table_S2-Unnamed_23
Caption: 2 SCLC subtypes and survival status. The clinical characteristics of SCLC were supplemented in **Supplementary Table S1**  Click here for additional data file
Genes (6): CXCR6, GATA3, IL26, LAIR2, PMCH, SMAD2

Column: oyad193_suppl_supplementary_tables.xlsx-Table_S2-Unnamed_25
Caption: 2 SCLC subtypes and survival status. The clinical characteristics of SCLC were supplemented in **Supplementary Table S1**  Click here for additional data file
Genes (8): CD38, CSF2, CTLA4, IFNG, IL12RB2, LTA, STAT4, TBX21

Column: oyad193_suppl_supplementary_tables.xlsx-Table_S2-Unnamed_26
Caption: 2 SCLC subtypes and survival status. The clinical characteristics of SCLC were supplemented in **Supplementary Table S1**  Click here for additional data file
Genes (119): ACAP1, ARHGAP15, ARHGAP25, ARHGAP30, ARHGAP9, CCL5, CCR2, CCR7, CD2, CD247, CD27, CD28, CD38, CD3D, CD3E, CD3G, CD40, CD48, CD52, CD53, CD6, CD79A, CD86, CD8A, CFH, CFHR1, CLEC2D, CORO1A, CSF2RB, CST7, CYBB, DOCK11, DOCK2, DOK2, EVI2B, F5, FCRL3, FCRL5, FYB1, GIMAP4, GIMAP5, GIMAP6, GIMAP7, GLYR1, GPR171, GPR18, GPSM3, GZMK, HCLS1, HCST, ICOS, IFFO1, IKZF1, IL10RA, IL16, IL2RB, IL2RG, IL7R, INPP5D, IRF4, ITGA4, ITK, ITM2C, KLHL6, KLRD1, KLRK1, LAT, LAX1, LCK, LCP2, LILRB1, LPXN, LY9, MAL, MFNG, MPEG1, MS4A1, MS4A6A, MZB1, NCF4, NCKAP1L, NLRC3, P2RY8, PAG1, PARVG, PAX5, PIK3CD, PLAC8, PLEK, PRKCB, PRKCQ, PTPRC, PTPRCAP, PVRIG, RIPOR2, SASH3, SELL, SELPLG, SH2D1A, SIRPG, SIT1, SLAMF1, SLAMF6, SPNS1, STAT4, STK10, TARP, TBC1D10C, TBX21, TCL1A, THEMIS2, TIGIT, TLR1, TNFRSF4, TRAF3IP3, TRAT1, VAMP5, XCL1, XCL2

Column: oyad193_suppl_supplementary_tables.xlsx-Table_S2-Unnamed_28
Caption: 2 SCLC subtypes and survival status. The clinical characteristics of SCLC were supplemented in **Supplementary Table S1**  Click here for additional data file
Genes (70): ACP5, ACSL4, ADAT2, ADPRH, AHCYL1, ANKRD10, BATF, BCL2L1, CADM1, CASP1, CCR8, CD177, CD274, CHRNA6, CHST2, CHST7, CSF1, CSF2RB, CTLA4, CTSC, ENTPD1, ERI1, ETV7, FKBP1A, GCNT1, GRSF1, HS3ST3B1, HSDL2, HTATIP2, ICOS, IKZF2, IL12RB2, IL1R1, IL1R2, IL21R, JAK1, KSR1, LAPTM4B, LAX1, LAYN, LEPROT, LIMA1, LTA, LY75, MAGEH1, NAB1, NDFIP2, NETO2, NFAT5, NFE2L3, NPTN, PTPRJ, RNF145, RRAGB, SLC35F2, SOCS2, SSH1, SSTR3, TFRC, THADA, TIGIT, TMEM184C, TMPRSS6, TMT1A, TNFRSF18, TNFRSF4, TRAF3, VDR, ZBTB38, ZNF282
